Source: Rummagene, which extracts columns of genes from supplementary tables. Genes are given as human symbols even where the study used another organism, and not in the table's order.

Genes (12): PLXNB1, EPHA2, CEACAM1, LIMK1, CD80, STX16, ANXA2, LAX1, LGALS1, MX1, CCL5, KRAS
Column: v1.xml-Table_1-Antibody

Paper: PMC10427345
